Paper: PMC8902465
Source: Rummagene, which extracts columns of genes from supplementary tables. Genes are given as human symbols even where the study used another organism, and not in the table's order.

Column: DataSheet1.docx-7-gene_id
Caption: Click here for additional data file
Genes (33): CHI3L1, MME, CXCR1, CEACAM3, SLC25A37, HBB, KRT1, AOC3, ALOX15, ALAS2, CCN3, DAAM2, KREMEN1, IL1R2, CXCR2, SOX6, PHOSPHO1, MGAM2, EPHB1, MMP25, HBG1, FCGR3B, ACSS3, KCNJ15, MANSC1, CNTNAP3, CYP4F3, STEAP4, DDI2, TNFRSF10C, TMEM272, KRT23, SLC4A1

Column: DataSheet1.docx-7-gene_name
Caption: Click here for additional data file
Genes (32): TNFRSF10C, KRT1, KCNJ15, CYP4F3, CEACAM3, DDI2, EPHB1, FCGR3B, CNTNAP3, ALOX15, CHI3L1, SOX6, STEAP4, MMP25, DAAM2, SLC4A1, HBG1, HBB, AOC3, SLC25A37, CXCR1, MME, PHOSPHO1, IL1R2, CXCR2, KRT23, ACSS3, ALAS2, KREMEN1, MGAM2, MANSC1, TMEM272
